Gene lists read by software from the paper's tables and supplementary files (Rummagene). Names were converted to human gene symbols, whatever the organism studied; row order is not kept.

Genes (1508): NUP85 NOP14 ATP2B1 PRIM1 PES1 TIMM13 G2E3 HMGN1 C1QBP CHEK1 AHCY SNRPD2 SMC1A KTN1 COX6C POLR1E RFWD3 CCDC77 EIF5 NDUFS6 GLRX2 COX7B ADK ANAPC11 JUND TMA7 CCAR1 PTGES3 TIMCC PLAC8 TSC22D3 COX5B EBNA1BP2 BUD31 SAE1 EIF2B3 RPS27L PRPF31 YEATS4 DSTN TXN2 PTTG1 POLR2H ZBTB20 NDUFB7 MKI67 TMEM59 RABL6 BCAT1 CCDC51 SH3BP5 MDM4 RNASET2 HAUS8 RAD51C SERP1 MT-ND4L DDX23 MXD4 RPL13A HNRNPC BRI3BP APPL1 ATAD2 ANP32E EIF4A2 EEF1A1 ORC1 DERL3 MZT1 AP2S1 KPNA2 KIF14 PKNOX1 WDR76 SRI TPP2 HP1BP3 LTB FUBP1 UBE2S CHRAC1 CALM3 SLC25A5 PSMA3 IDH2 PSAP VPREB3 FKBP11 DEPDC1 CCDC50 NDUFS5 DDT SSBP4 ATOX1 NOC4L ID2 DNAJC2 HLA-B YPEL5 TMED10 NDUFA6 MRPL18 SRRM1 PSMD11 S100A9 HMGXB4 BCL2L12 HSPH1 ANTKMT SLC29A1 MRPL22 GRK6 ACLY ZWILCH LGALS3 EIF2AK2 COX7C CFAP298 LARP4 LIG1 GATM FANCD2 SELL PSMB6 TES GTF2E2 MITD1 GSPT1 PARPBP NPLOC4 KLHL18 DNAJC9 DHFR HMGN3 SNX2 RBX1 MAGEB2 RPA3 FCRL3 SF3B6 P4HB SMC4 SH3BGRL GEMIN5 MCM8 HLA-A TMEM160 NOP56 PSMC5 PSMB3 MT2A TFAM YBX1 DBF4 SIPA1 ACADVL LNPEP SNUPN TNFRSF17 AKR1B1 CENPH MT-ND2 NDUFC2 SUMO3 MPV17 MRPL52 IRF8 DHX9 TSR1 TACC3 SSRP1 SORL1 CBX3 FUS EIF2S1 DCP2 NUP37 TMEM134 TEX10 PDIA3 SNU13 RPS19BP1 HMGA1 CDK6 SGO2 EIF2AK1 SMARCA5 LAGE3 CCT3 CAD MIB2 PFN1 BCL3 HMGB1 BANK1 ATP5MK DNAJC10 PRDX4 C19orf53 PHF19 PIM1 GNB1 TCP1 MCM6 NONO DDX41 ASF1B TDG CCNB1 CDCA2 PSMB7 HIRIP3 HTATSF1 E2F1 EVL IARS1 H2AC17 ACSS1 SUMO1 MT-CO1 ST13 ZCRB1 POLR2J RER1 HSP90AB1 ADI1 ADA ARPP19 GGCT CENPW SPOCK2 CARM1 PTPN12 ETF1 RPL34 GRPEL1 DTX3L PPP6R1 DYNC1H1 WARS1 NUDT1 UQCC3 CXCR4 BYSL CDC73 ATP5PF HLA-DOA FNBP1 TRIM28 POP7 TUBA1C HNRNPM CACYBP H2AZ1 KIF21A GBP2 UBE2M MRPS5 PRRC2C RPL38 UNG RPN2 UBL5 WDHD1 S1PR4 PLPP5 CD79A TMEM126B RPS25 HSP90B1 RPS6 UCHL5 SF1 PARK7 METTL26 CLTA FCRL1 ARIH2 TSLIG1 RAD18 HLA-DMB TXN EBF1 PLK1 NMT1 STK39 NARS1 SMIM14 NDUFA11 ACTG2 RPS27 REEP4 PCNA KRAS REL MASTL BAG1 EIF3A POC1A DNM1L RFC4 CCT2 FH SEC61B ERICH1 LDHB MRPS35 LRPAP1 SLIRP ATP5F1B UBE2C DNMT1 GMNN NFKBIE HADH MRPS6 MRPS21 PNOC SRSF9 EIF3J COX17 ANP32B NPM3 PNISR LSM3 IMPA1 TOPBP1 SHCBP1 CDK1 BIN1 BOLA3 PTPN11 RUMY3 EIF4A3 RBM28 CYCS CDC40 DARS1 PAICS EFTUD2 RPL9 TULP4 XPO1 TNFRSF13C LARP1 MTHFD2 PRDX3 PAWR RNASE6 ZCCHC7 SLC25A19 C21orf58 IMPDH2 FBL RPL7 MYL6B H1-4 ODC1 SS18L2 THOC7 DNAJC8 TRIM44 TRA2B FOXM1 SUPT16H CD79B ACAT2 BRD7 DLGAP5 TTF2 CENPF GMDS GPR183 NUDT21 RPS15 CLSPN RSRC2 ECT2 TFRC ITGB1BP1 ECI2 SFXN1 HINT2 TARS1 LRR1 TFDP1 GRHPR HLA-DPA1 RRM1 PRPF4 MRPS16 LMNB1 MYL12A FAM3C CDKN3 COA6 LTA4H JCHAIN RPL18A PHB1 SOD1 UPF2 CCDC167 ARID1A CDC42SE1 IGLL5 PSMD2 MIS18A TIMM50 RANBP1 U2AF2 ILF3 BTG3 P2RY8 MT-ATP8 AFF3 CCND2 SLC1A5 NRDC BTG1 RAB29 AK2 G3BP2 PFDN2 LBR LIMA1 CDCA7 TSTD1 ASPM PTPN7 NCAPD2 AFG3L2 SNRPA1 JARID2 CCNB2 GAR1 MYBL2 PDRG1 GINS2 SLC25A4 WNK1 FCER2 ELP6 HLA-DQB1 PDAP1 LIX1 BRCA2 CD99 VPS28 CCDC124 EMB DHX15 VPS29 HLA-DOB CDCA7L EPC1 TGS1 STMN1 CDC25A SFSWAP RPS29 SUMO2 RAD21 LAPTM4A NDUFV1 COPS3 TAF10 MAD2L1 POMP PPIF CBX5 RPL39 ITPR2 MTHFD1 CDT1 ATP6V1E1 PIK3IP1 PTBP1 BBX SLC16A1 PA2G4 FARSB FAIM PSMD14 ATP5PD NIFK MYO1E ROMO1 MRPL11 LSM4 OIP5 ZFP36L2 UHRF1 PSME3 HLTF PTRHD1 DCUN1D5 EIF2S2 PGP SUZ12 KNL1 MDH2 TMEM183A ADISSP SAC3D1 PPP3CA POLE3 SMARCA4 MYC LRPPRC BUB1B GPSM3 RAB10 GTF3A MND1 RPS3A PPHLN1 SRSF10 NASP CSE1L H1-3 PGD NXT2 ARL6IP4 KIF18A GPATCH4 YPEL3 RASGRP2 MDN1 NUP210 ATF5 TRIAP1 RRP15 UBE2K HUWE1 RBMX HLA-DQA2 IFT25 RPS10 RPL41 H2AC14 ALYREF UTP14A RPS15A MAD2L2 CDK2 LMO7 ZFP36 MEPCE GART DDX39A TBL1XR1 BRCA1 S100A6 TMSB4X RPL22 TCL1B RNF126 ENY2 CAPG TXNDC17 NDUFS8 STOML2 BIRC5 MTDH SF3B4 EDEM2 CDK4 EIF3B COXFA4 SNRPF SLBP HBB CCT8 SERPINB9 CHD3 PSMA5 AURKA DUT SINHCAF MRPL36 UTP11 CYTH1 CHCHD10 DDX10 ARF4 H3C2 TUBA1B STARD7 TMEM167A ANP32A POU2F2 TUBB MACROH2A1 USP16 HEATR1 ARPC3 RANGAP1 ANKRD33B NUP93 CDKN2C NDUFB9 CCT4 DTX1 MRPS15 PRDX1 SSBP1 POLR2K ELAC2 TTK TIMM17A EVI2B CKAP2 ARHGDIA FANCI HCFC1 MCCC2 SNRNP25 NTMT1 BLMH TP53INP1 CENPK EIF5B ZWINT GSTO1 ELOVL5 H2AX RPL31 TEX30 ZFAT EIF3E AKAP13 AIFM1 FAU H2AC21 WBP11 CYC1 VRK1 COMTD1 PSME2 BRD4 MZB1 AURKAIP1 TUBG1 MCM3 TPI1 SIVA1 TYMS DDX21 JPT1 CPSF3 IFT57 LMAN2 TUFM RBM17 PPP1CA SMC3 ACP5 GBP1 TOMM40 TUBB4B CFAP251 ACTL6A SMCHD1 RALBP1 ATRX UQCR10 MSN SNRPG ABCE1 S100A8 ATP5MJ RIF1 TMEM97 E2F8 MRPS12 LMNB2 IMP4 DCAF13 UBAP2L USP1 ARHGAP17 CKAP2L BUB1 MPC2 HLA-DMA DNAJC21 TCOF1 PPA1 FXYD5 DDX17 AKR7A2 KIF20A ARID5B STK17B RGS10 HLA-F ERI3 NFATC2IP ITGB2 SZRD1 CENPM CARD16 SUPT6H PLP2 ATP5MC3 MCM10 ERLEC1 PAK2 TACC1 CASP3 EIF1AY HNRNPD FCMR BRIX1 IPO5 CDCA4 EBP SPIB PRKDC RPL13 UBA2 ETFA PPP1R12A CALR POP5 IKZF3 H1-5 UTP18 ERH SNRPC TIMM8A TRAF3IP3 HMGB3 DDOST MARCKS MDFIC U2SURP SKA2 SLC25A17 BACH2 SRM MKNK2 CKS2 UBC TIMELESS MSH2 NMB RPL26 NHP2 POLDIP2 FKBP3 CD37 KIF22 ORC6 MTCH2 RAD23A DCTN2 SRRM2 PBXIP1 CD53 NCOA1 LYAR PSMC3 NOLC1 NDUFS3 ADAR TSPAN13 ATP5F1A RNASEH2C SRSF7 LYRM4 GPR34 JSRP1 NAA50 HSPA8 RNPS1 RUVBL2 CENPE TPM4 CYBA MRPL37 XRN2 ACP1 CCNF EXOSC8 COPA RAC1 TOE1 RPL18 IFITM1 RPL22L1 CPSF2 CDC6 RBBP7 NDUFAB1 ITGAE CIRSR TIMM8B MRPL58 USP14 CEP164 HLA-DRA SUN2 PARP1 PSMB1 MRPL51 CNOT1 NUDC FAM241A CYB561A3 MRPL47 GPX4 PELP1 GGH DCTPP1 MRPL9 KDM1A RHOA CCND3 KIF20B RPS23 SNX3 PHF11 MRPS2 PLEKHF2 KIFC1 SLC7A1 CEBPZ KNOP1 NEIL3 GUK1 HNRNPU ECHS1 RCC2 ELOB EIF1 MRPL21 BID SEC11C GCHFR DDX24 MRPL20 ICAM2 SYTL1 UMPS PTPN6 TPT1 CELF2 MBD2 NDUFB11 NUCB2 KPNB1 UBTF RFC3 HNRNPUL1 TYMP DYNLL1 FTSJ3 NUF2 DNAJA1 MAP3K2 HJURP UPF1 MSH6 NPM1 CTNNAL1 HNRNPR INCENP MT-ND3 OGT CINP C11orf24 TRMT6 DAZAP1 MACF1 TAPBP MAGOHB RBBP8 WDR43 WDR4 KMT5A POLR2I STAT1 CPNE3 NCAPD3 BIK HLA-DRB5 HELLS CDCA8 KIF4A FTH1 STIL GTSE1 RPL17 MRPL57 EIF4G1 ASRGL1 RACK1 RUVBL1 SGO1 OS9 LDHA MARF1 PXMP2 ATP1B3 C1orf162 H4C3 UBE2N UBE2L6 BIN2 LLPH DENR DDX3Y NDUFB2 ARL6IP1 XRCC6 USP8 GNG5 NCAPG2 GADD45GIP1 CDK13 SMARCC2 SNRPB YWHAG NDC80 GLIPR1 SRSF11 OTULIN RBBP4 NOPCHAP1 MAT2A FBXO5 PSMG3 HNRNPA2B1 CKS1B SP100 NDC1 H2AZ2 USP22 C11orf58 DSCC1 THRAP3 RALGPS2 COA4 CLINT1 RTRAF TOMM22 SELENOM ESCO2 PPIB KIF2C RIOK1 PSMA4 TMEM106C RASSF6 ACOT7 SAMD1 SNRPE PSMD7 DKC1 ACADM PRPF38A SEC62 ZFP36L1 YWHAH PTMA ING2 SMARCA2 YARS1 CD27 CDV3 CDC25C CCNDBP1 RITA1 GNL3 PSMA7 RPS9 SPC25 EZH2 ARL3 HNRNPAB TPX2 SEM1 MGLL RPS13 H3C8 SHMT2 DERA PPP1R14B SAP30 CD52 EMC6 PMAIP1 ZNF106 GNAI2 HNRNPA1 DEPDC1B SUPT5H WTAP ARL8B PKM DIAPH3 UBE2G1 NCAPG PPP2R1A SSR2 FKBP4 CARHSP1 TMPO TMED9 MDM2 PDCD11 TROAP CLIC1 ACTB TCF4 FCGR2B SRRT OFD1 SH3BGRL3 CRELD2 ATIC UBR4 POLR2F RAN YY1 GNL2 TKT IRAG2 XRCC5 TSLIG3A SNX5 ISOC2 NME1 UTP20 NUTF2 PPIH NAP1L1 HSBP1 IPO9 HNRNPH3 SBNO1 TRAP1 HMGN2 SNRPA HLA-DQA1 DYNC1LI1 ANXA5 NDUFB1 ADSS2 RRP1 ARPC5 TAGLN2 ATAD3A AATF MICU1 IRF4 KIF11 SFPQ IRF2BP2 FABP5 AHSA1 SNRNP70 RECQL COX5A MRPL40 AICDA UBAP2 NCOR1 PHF6 TOP2A IER2 B2M BTK PSMB2 POLQ PHPT1 MCM5 ATP5ME HSPA9 TCHP S100A11 TMEM154 NDUFA12 KHDRBS1 BAX RPA1 SNX6 SRSF3 TK1 UBE2Q1 ANKRD12 RPL30 CEP55 DDX27 CTCF ATP5MF PGK1 ATP5F1D DDIT4 DTYMK CDC37 METAP2 AP3S1 LYL1 NOP53 YAF2 RPL23A LY86 METAP1 GPBP1 LAS1L CDC25B H2AC20 BLOC1S1 TIMM10 RPL35 PRMT1 BASP1 SNRNP200 TLE5 IMMT SNF8 RGS13 OXCT1 IPO7 NSD2 TESC ISG20 PPP4R2 SAFB DBI ACAA2 TOX2 PSMB4 PPM1G ILF2 HDIP1 TXNIP ANAPC5 TYW3 PHB2 TAGAP CCDC88A USP5 HLA-E SP140L RPS4Y1 CENPU CYB5R2 HMMR SRP14 STRAP CHCHD5 USP13 HDGF INTS13 PAK1IP1 SRSF2 NENF EI24 HLA-C RCC1 SNRPD1 EIF5A SLC25A3 RPL10 SLTM MRPL27 CDC5L FES YWHAB NUCKS1 TUBB2A CCT7 GMPS TMEM219 EIF1AX MAF1 RPL27 DDX1 BCL7A BRD8 SP140 SNAPC1 CIP2A BIRC3 ATP6V1G1 BCL2 SDF2L1 TUBA4A H2BC18 ACTG1 DEK HLA-DRB1 SMARCD1 HLA-DPB1 SMAP2 DNAJC7 EPRS1 SLC25A11 UQCRQ BANF1 ARHGAP11A APOD SLC2A5 BLOC1S4 SKA3 ZNF593 PNRC1 UBB H2AC11 PABPC4 DYNLL2 RPL39L MLF2 SYAP1 ITGB7 KIF23 TXLNA G3BP1 KRCC1 VMA21 HSPD1 BUB3 COPRS LSP1 CHTOP BOP1 RPL21 PCBP2 HSPE1 TPR IFRD2 CAND1 GNG7 SF3B1 CNPY3 ME2 GPR160 POLD2 H2AC8 YWHAQ UQCRC1 HNRNPA3 NAA38 TMEM14B RARS1 IARS2 CENPN MAPKAPK2 HSD17B11 CLTC CHCHD2 CD81 DDX3X COMMD6 PBK LSM6 BATF3 ZFAND6 NCAPH CD320 NSD3 TMSB10 KMT2E CBX1 LSM8 STIP1 SMS RAB21 EMC9 TTC3 CMC2 SRSF5 MCM4 DIAPH1 NAPG EIF4G2 POLR1G HHEX POLR3K ZNF292 ST6GAL1 CNOT10 UQCRB HNRNPK AHCTF1 MT1X FAM50A POLR2G KIF5B KLHL24 RPS12 HADHA SUCLG1 H2AC12 DDX5 MCM2 SNX10 PWP1 DHX30 HERPUD1 TNPO1 CLPP SEC61G SUDS3 ESPL1 BARD1 CDC45 UBALD2 PSMD8 CHD4 GSTP1 CSK RPL11 DDX54 ARL6IP5 CMSS1 PRDX6 MRPS7 TRAPPC2L CCDC34 COX7A2 KNSTRN SPATS2L CDC20 SUPT4H1 MEF2C LMBRD1 CIB1 PDHA1 CISD1 SRGN DNAJA2 GTF2A2 POLE POLD3 RNF115 VDAC1 YWHAE PSMD1 AURKB MRPL4 MRPL55 CCT5 MARCHF1 SF3B3 SRPK1 VPS13C HNRNPH1 NDUFAF2 PDIA4 NAP1L4 RAD1 CANX ATAD5 PMVK RPLP2 SNRPD3 GLRX3 BNIP3 SCPEP1 CRIP1 OLA1 SF3A3 MFAP1 EMP3 CISD2 TOP1 CKAP5 POLR2L TOMM20 PTMS MZT2A NOP58 ITM2B UBAC1 POLR2A NDUFS4 PDCD5 PSMD12 MZT2B NDUFC1 CHAF1A MRPS11 TXNL4A TIMM44 RRP7A PPP1CC SPTBN1 SMC2 WASHC4 RFC1 UQCRH SF3B2 GLRX5 PEBP1 DESI2 MELK CTPS1 ENO1 PCNT TXNRD1 CASC3 HSD17B10 ASH1L NDUFAF8 KLHL6 CCNA2 SOX4 RAD51AP1 HNRNPF HMGB2 CDK5RAP2 TIPIN RPS16 NUSAP1 MCM7 PTP4A1 NAXE ARPC5L TCERG1 SARAF SLX9 BZW2 RBM8A PFDN5 VDAC3 BAZ1B FDPS KLF2 GAPDH MRPL15 CCNE1 RPSA WDR77 AKAP17A KIF15 REEP5 PDIA2 TPM2 NOP10 RPAP3 RRP1B GOT2 CALM2 PARP15 TMEM131L MPG NFKB1 CCT6A MRPS34 C1orf35 ATP5MC1 SRSF4 STAT3 UBA1 ARF1 MRPL14 KLHL42 SET NUCLEOLIN AP2M1 PUM3 SFXN4 H1-2 LSM5 ECI1 MANF FAM111A TALDO1 PRELID1 BOD1L1 MRPS10 SLC25A39 MLH1 HSPA5 NDUFV2 HSP90AA1 CD74 CHCHD1 SERBP1 SYNCRIP SIT1 MRPS18C MRPL3 ARPC2 SMARCC1 MRPL13 ACIN1 PSMG1 MS4A1 RBM39 MRTO4 TRAF5 SPDL1 GPN3 GTSF1 NUP50 CENPX FKBP2 DDX46 GMFG TUBB2B UBE2T
Column: 13073_2022_1110_MOESM7_ESM.xlsx-mBc2-gene
Caption: visualized the most differentially expressed genes between the Bc clusters (Fig. 2G; Additional file **7**)  Additional file 7: Table S5. Top markers of the B cell clusters

Genes (1237): TXNIP SEC24D EPSTI1 ATP5IF1 GART DDRGK1 RPS23 PNISR ATP6V0D1 GYG1 DPP7 YIF1B SLC17A9 BTF3 FCRLA UTP18 VRK1 MTDH LRRC24 PCM1 RPS26 C19orf53 UBE2J1 EMP3 ESF1 SRP54 ST14 ANXA11 SLC25A39 TXNDC15 TENT5C TYMS NMI OAZ1 NCOA3 ARFGAP3 BLVRA HSPBP1 CMTM6 SCAND1 CORO1A APPL1 EIF4G3 EZH2 TRAM2 MRPL36 TSPYL2 IGL RPS19 SLA ELOVL5 BANK1 COTL1 GBP1 ST6GAL1 BIN1 TRIR SERTAD2 MPC2 SCAMP3 EIF5 GLIPR1 IFI27L1 POU2AF1 SELENOS ACTR2 SF3B3 SYTL1 CNTRL SMS PPIA PPP1R18 VCP RNF181 TAS1R3 EEF2 MORF4L2 PHGDH IFT20 DECR2 STAT2 NDUFS5 C1GALT1C1 HNRNPK MAP3K7CL ADSS2 MTF2 LAMTOR2 DCP2 SQSTM1 FIS1 MAGED2 CIRSR PRDM15 ACSS1 EMC3 ARL1 PSMC4 SPCS1 S100A8 HMG20B FNBP1 HMGA1 PHF14 SMC1A LY86 MBNL1 MRPS12 GBP2 GAPDH MZB1 DEK TOM1 MGAT2 C1orf122 SAMD9 THRAP3 P2RX4 HMGN1 SIL1 SURF4 HLA-DMA ARPC3 CBX5 MT-ND4L NOL4 YIPF6 ARID3A HLA-DPA1 S100A11 C1orf162 PPM1G COPB2 KRT5 CPSF6 MRPL51 ISOC2 SARAF ACADVL ZFP36L1 ZBTB20 STMN1 MEI1 RNASE6 PSMC2 RAB2A HNRNPA2B1 CRELD2 BOD1L1 RGS19 UPF2 PSMD8 ME2 CHST12 OGT CYCS RTN3 CENPH JSRP1 GPANK1 RTRAF AP3D1 MAF1 ADI1 ERP29 RAB11FIP1 NGLY1 SRP72 CEP164 PNRC2 BDP1 SPACA3 TMCO1 CSTB NTMT1 CXCR5 FTH1 LARS1 UAP1 RPS20 UBTF RPS25 OS9 DBI ACO2 EXOSC1 DTX3L WASHC4 HLA-DPB1 SMC3 MT-ATP6 GOLT1B PPDPF ERAP2 RPL23A COPE DDX6 AICDA LYN RPL34 HNRNPH3 COMMD6 RPS21 CD24 PPP4R3A IFT27 RPLP0 ASPM MCUB APBB1IP BAZ1A GYPC SSU72 MARCKSL1 BTG2 CARS1 GCC2 COX7A2 GNG7 RPS3A TOMM7 CALCOCO1 ARMCX3 ANKRD37 MPC1 CDK2AP2 CCDC167 BRI3BP MIS18A AGPAT5 NUCB1 NIN ARLN TTC38 RPN2 SH3BGRL UFC1 EVI2B PARM1 NPM1 FCGR2B TOPBP1 PYCR1 CTSA NDUFV1 SNX6 SEMA4A CD22 GALNT2 SRSF11 EIF2AK2 CLEC2D GHITM EIF4G1 TMEM258 CHMP2A TMX4 RPL26 UBR4 RPS14 MARCHF1 ARID4A TRIB3 STX5 LRPPRC UBXN6 PRDX4 CCNA2 PDIA6 MPEG1 CYB561A3 SNU13 CD84 KIF20B ZC3H13 SRP68 TBL2 CD48 ATIC KRTCAP2 SET RPL37 HDAC2 HSPA13 CALU ACTR3 SCAMP2 TMEM134 LMO7 NFKB1 CDKN2D MAP3K1 NME3 ARPC2 CCL3 RCSD1 CCNC RPL18 MGMT NBDY CFLAR CAPG DCK RPN1 RPS19BP1 ASB2 PCNA CKAP4 DUT SLC4A7 ADD3 CIAO2A U2AF1L4 PDIA5 MSN ATP5F1A CNOT7 HMGN2 HM13 PSMB7 SMIM14 OSTC CYB561 TMEM154 INSIG1 NUCB2 QPCT TLE1 PSIP1 GNB1 ICAM2 LSM6 RPLP2 SRPRB SGO2 STT3B DUSP2 MT2A DNAJB2 CDCA7L ZNF770 USP48 SLC38A1 UBXN4 ACTB RPL9 RGS1 IRF4 HAX1 TUBA1A NCOA7 MS4A1 PCNT OST4 PRDM1 DKC1 CHPF IKZF3 ST6GALNAC4 PDIA2 ARHGAP45 ANXA2 RPS28 SMC6 RPL37A UBA52 MYL6 UQCRC1 AGR2 RSRC2 TRAF5 UTP6 TPX2 CYBB MRPS34 TMEM50B SRRM1 HSP90B1 TRAPPC6A PSMB1 NEU1 PNN PDE4B RPS8 GLUL TXNDC11 USP34 KLF2 MAPRE2 RECQL4 TPM2 HIF1A SNX2 TLR10 ATP5F1B SRSF10 DPY30 GPAA1 ARL6IP4 CAT UBL5 SH3BGRL3 GFUS TUBB CHRNE SLC1A4 TACC3 SND1 TPI1 TMSB4X NMRK1 PMAIP1 CRYBA4 RPS15 MIB2 SLC75A1 PLAC8 SLC25A6 DDX17 PDS5B CD9 PYCARD ANAPC5 MCOLN2 MTCH1 LTAP1 TRA2A IFI16 CCDC6 STAT1 SNX3 PTPRC DDX5 MT-ND3 PIM2 ARHGDIB PSMB4 RPS2 RPL22 RPS3 CYTIP LYSMD2 METAP1 SLC52A2 SRP9 GFER FRG1 PSMB3 SERBP1 NCOR2 RPS27A GMPPB HNRNPH1 TAPBPL B4GALT3 MX1 CDCA7 MOB1A RPS11 HSP90AB1 SPATS2 GPR160 SDF2L1 HLA-DOB BASP1 QRSL1 SERPINF1 AGA TAGLN2 PUM3 TSPAN13 P4HB COX5A SERF2 RPS12 SEPTIN1 NOP53 PQBP1 IKZF1 PRKDC DNAJC3 CDCA8 FKBP5 ZBTB38 CNR2 ATF5 PRRC2C FKBP2 KHDRBS1 TRIM27 MCM3 DNAJC12 GPR183 NDUFB7 UFM1 ARFIP2 PIP4K2A HMMR EBF1 LONP1 RPL13 GPX7 CYS1 CNPY2 PARP14 RPL38 GUCA1A KLHL42 ADA CREB3 TUFM TPR COL9A3 EPB41 SWAP70 VNN2 XPO1 MGME1 BIRC5 SETD2 SLC1A5 SPCS2 AURKAIP1 SRGN RC3H1 EMC7 GPSM3 IFNAR2 S100A13 MRPS21 ETNK1 MIS18BP1 RAD21 RHBDL1 PDS5A ATF4 PPIB LAX1 MLEC ATF7IP RAD51AP1 CYTH1 MIF4GD CD37 SON SSR4 CD79A REEP5 KIF2A BCL11A PTPN7 BCKDK ERGIC2 RPL12 CLEC2B RPL31 TFAM KRT18 AARS1 CCDC50 JOSD2 RASSF6 PRPF40A SUPT16H TMEM147 SLC38A2 HNRNPA3 SYPL1 S100A9 RABAC1 RPL32 MTHFD2 RPL19 SEPTIN7 EEF1A1 THEMIS2 SELENOT PAX5 GORASP2 ANP32A STX7 RNF7 WAS HLA-A FCMR RERE DHX9 RPS16 TPM3 COPZ1 COXFA4L2 PRCC NUDT22 OAF GLS ZNF622 RSF1 ARPC5L NANS ISG20 SERP1 RPL36 ALG5 YIF1A CISD2 CAP1 HDAC7 ZFR TMEM131L NCOA1 G3BP1 MARCKS LMF1 ARGLU1 TTN RPAP3 DR1 TRA2B TRMT112 TGFBR2 STK17A MCL1 KCNK6 ATP6V0B ANAPC11 NDUFV3 BRSK1 CD72 RCC2 TXNDC17 PBK NDUFB8 ANAPC13 UBE2I FAM107B ADK CINP MST1 TMED2 SEC61A1 HNRNPA1 HLTF RPL11 TIMM17A TMEM59 SPTAN1 IDH3G DDX10 YIPF5 B9D1 TRAPPC3 RPS24 FABP5 AACS COX6B1 TOP1 PPP1R35 IRF3 APLP2 MDN1 SELENOM RPS7 EIF1 DERL1 TMBIM6 LNPEP SHMT2 MPG ELL2 RSL1D1 TAGAP RIPOR2 SH3BP5 AKAP17A NDUFS6 RRM1 CCM2 ANP32B MIF POMP MYH9 HLA-C HLA-DQA1 SEPTIN6 SRSF3 CTSH WDR43 SLC38A10 CREBBP ARF1 KNOP1 CHD3 FCHSD2 ARHGAP25 SEC61B ATP5PF MYL12A RPL14 MT-CO1 CEP350 CUTA POU2F2 SRSF5 AKR1A1 BST2 WASF2 CIMAP1B TMPO ATG101 DBF4 PRDX5 DPM3 CDC40 HYOU1 RNASEH2B CCND2 RPS27L FKBP8 IDH2 JTB TSLIG1 RGS13 H1-4 CRELD1 IKBIP MGAT1 HNRNPAB ZNHIT1 MAGEF1 NDUFS8 SPOCK2 ILF2 NT5C3A MXD4 HDAC1 CD2BP2 SLC39A7 PDCD4 APEH RALGPS2 TRIP11 ANKRD12 RPL27A COXFA4 DAP USP1 ARF4 BMP2K CELF2 RPL23 DNAJC4 GNPTAB BUD31 TMEM214 UBC PTOV1 PHF6 RPS10 SP110 PPP1R2 YIPF2 LGALS3 TRAPPC2L GSTP1 TRAM1 H1-2 ASNS NDUFB4 EIF2S3 ERP44 C11orf58 RASGRP2 TNFRSF17 BBX HSPA5 CENPF HERPUD1 SMARCD1 SCRN2 CENPU LTB DAD1 PLEK MCM4 RPS6KB2 NT5DC2 BSG NIBAN3 GMDS EZR BZW2 SEC14L1 TRIB1 SCAF11 REXO2 PCMTD1 CCND3 PDXK IARS2 PLEKHF2 BIRC3 MSH6 SDF4 GUK1 SPAG4 ACSF3 LGALS1 SP140 HSPH1 TSTD1 SLC25A5 UCP2 STUB1 LY96 NUDT1 FOXP1 EIF2AK4 CANX TFG HELLS RPL22L1 NXPH4 UQCRQ TOP2A TMEM208 CHPF2 ARPC5 DYNLL1 ARID1A SAT2 QPRT SLC35B1 ARID5A SRM CD47 NDUFAF3 TMEM115 TLN1 TECR CIBAR2 MAT2A FBP1 CLPTM1L XRCC5 CD52 PDIA3 SEC23B IL4R ARHGAP17 R3HCC1 APOD RRAS2 DDX21 ZC3HAV1 SMDT1 SDHA PSMD6 CLK1 LIMA1 SEC11A HNRNPF FNDC3B RPL7 GADD45A SELL EVA1B RER1 CEP55 PRSS16 MITD1 PLEKHA2 PFDN5 AP2M1 LYL1 YWHAB YBX1 CPNE5 TUBA1B DOCK2 POLE4 LRPAP1 GTSF1 TMED9 RASSF3 FNBP4 HDLBP CNPY1 MT-ND5 PREB TUT7 FCRL1 TMED10 YWHAE USO1 ATP5MC1 TRABD NRBF2 PPP3CA EDEM2 MAPK1 RPL5 ZNF593 ALG2 HCST CD27 TLE5 SSB PARP1 RRBP1 HBB CHCHD2 DDOST SFT2D1 RRP15 WIPF1 PHF20 STRAP SEL1L NUGGC SORL1 IER2 SAR1B BLOC1S2 SNX29 TAF15 PIK3R1 SNX10 COPG1 SELENOK SIPA1L1 ZCCHC7 ACTG2 MAGT1 RPL41 RPL35 SURF1 ROMO1 CDK13 UQCRFS1 RAB8B GNL3 LMAN2 MYC NOC3L PAK2 SSR3 DLGAP5 RPL13A MYL6B H4C3 MEAF6 ATRX PDCD6IP SEC61G CSNK1A1 ZNF275 CRIP1 DNAJC1 JMJD4 BNIP3 TRADD LMBRD1 DCTN2 NSA2 RPS27 S100A6 ECHS1 DRAM2 PBXIP1 SMCHD1 EDF1 DENND6B MLF2 KCNK12 MAGED1 RPL30 MKI67 ATRAID TES SF3B5 TMEM131 SSBP4 HINT2 CCR7 MYG1 PRKCSH CWF19L2 ALG3 ETHE1 RANBP1 ERBIN SMAP2 HMGB1 BNIP2 FUS SPTBN1 CCNB1 UQCRB NSRP1 RASSF2 BEX3 GABARAPL1 SRPRA SF3B1 COPA NDUFA1 RPL18A NDUFA11 ITSN2 RPS17 SNAP47 RBMX RPS6 CD74 PRP4K VDR PKM KCNN3 PABPC1 HID1 IGLL5 CCR10 ISG15 ECI1 AUP1 SEC11C LAT2 NFKBIZ PABPN1 CORO1B H3-3A IFI35 DAPP1 PGRMC2 TMED8 FBH1 LAPTM4A RIF1 WARS1 VAPA CDC42SE1 RPL27 BTG1 YIPF3 FCER2 PNOC EDEM1 UBA5 PSAP MOGS DESI1 PSMD2 RNASET2 CREB3L2 NUP88 MTPN HLA-DRB5 SCYL1 RPL39 CYRIB TRAF3IP3 DERL2 HLA-E FXYD5 RPL28 BCL2A1 YEATS4 SUZ12 RPL21 PTBP3 VAMP5 CD63 HHEX FKBP11 PMVK HSD17B8 GLT8D1 CHCHD10 SPCS3 BAD FNDC3A ERLEC1 EML4 ALKBH7 RPSA NAP1L1 ARF6 CHRAC1 ADRM1 TIMM9 PTMA PSMA5 PLEKHO1 TTF2 FDPS RPS18 ST13 DERL3 VPREB3 QSOX1 TMED5 TRIM44 AP3S1 STAT6 NIPBL DOCK8 ATP2B1 DDIT3 TFF3 PDE7A C12orf57 RPL36AL MCTS1 OFD1 HNRNPM LBR MVD SRSF9 PLBD1 TAP1 CBX1 CDC42 LMAN1 RPS15A TRIM22 ARID4B SSR2 NAXE OXA1L UBB IFI27L2 REL BLK RPS5 AP1S2 HLA-DRB1 ZDHHC21 ECH1 SEC63 MPST B4GALT7 MCFD2 TCEAL8 GMPPA PCNP PDIA4 SFT2D2 LIX1 LYAR AFF3 MANF SP100 MRPL52 MRPL23 CALR NDUFB11 UVRAG KIAA0040 PSMB6 HNRNPU INPP5D MAN1A1 FGFR1OP2 RP9 SUB1 SYK HP1BP3 COX17 MAGEH1 SLC2A5 PIK3AP1 TMEM9 PPIL4 KDELR2 MRPL55 NDUFB6 HTT XPA ORMDL2 KDELR1 CFAP119 JCHAIN H1-3 HNRNPDL TCL1A CHID1 NUCKS1 SH2B2 PPOX ALDH1L2 SNRPN IRF8 XBP1 BIK SELPLG S1PR4 SPIB MDFIC P2RY10 MESD CUL3 MCUR1 VPS13C PRDX6 PHIP GNB3 ATF1 DNPH1 PARP15 PTPN12 ARHGAP24 SMC2 CYBA RGS16 PLAAT3 PRDX2 SEC13 LCP1 CLIC1 TCIRG1 PAIP2B AQP3 RPL10 TP53INP1 MT-ATP8 DSTN POP5 DXO TNFAIP8 RPS13 KMT2A JAK1 PEBP1 RNH1 AKAP13 NUSAP1 PPT1
Column: 13073_2022_1110_MOESM7_ESM.xlsx-mBc3-gene
Caption: visualized the most differentially expressed genes between the Bc clusters (Fig. 2G; Additional file **7**)  Additional file 7: Table S5. Top markers of the B cell clusters

Genes (1597): PARP14 TMF1 USP7 MRPL18 C11orf58 OSBPL10 PJA2 FTL HMGXB3 PPIG GPATCH2 UBB GIT2 HLA-DRA MTF2 GNG7 CDK6 SMC4 RAB30 PCM1 GART SP140L HIF1A SRM CRIP1 CAPRIN1 SRSF4 HUWE1 CCNL1 RPL36 CHD1 PPA1 SMARCC2 RAD1 UBE2G1 LTB RPL36AL PNRC1 CSTB MAPKAP1 SF3B1 ANAPC7 NFKB1 CCT3 CCNB1 MGAT1 USP3 TAOK3 IPO7 C1QA MBD4 BRCA2 CCDC137 SYPL1 ASXL1 MALSU1 PGLS TBC1D5 KRR1 SUB1 G3BP1 BRD7 AURKB NAP1L4 PSMD4 HSPA5 ZRANB2 REV1 LY86 DDX5 NBN CSNK2B YWHAE IMPDH2 UQCR11 CEBPZ EIF3H RPS4X ALKBH7 AP2M1 NKG7 WBP11 NDUFS2 TBCA SRRM2 EFCAB14 HSPA9 KPNB1 TRA2B NMT1 NOP58 GPBP1L1 COX4I1 LEO1 U2AF2 RACK1 VASP ARL6IP1 DR1 OGT RNF7 RBM25 STT3B FNBP1 PCMTD1 PDCD11 SSR4 SEC61B CNP IFI27 RAB1B SUPT6H DMD CALM1 GET3 C1QBP CDC37 RXYLT1 RPL29 IRF1 SRPRA SELENOT TMEM258 SLC25A6 RSL24D1 TIAL1 MAP4K4 EIF3A NCBP3 TGFB1 BLOC1S2 TTC14 S1PR4 ATF6 MYL12A EED STAG1 FIBP SMARCC1 NOP53 TUFM TPT1 ATP6V1G1 MYH9 DNMT1 CD52 SMARCD1 CD37 FSAF1 ERC1 RBMX RPL22 SUMO2 PIK3AP1 RABEP2 SNRPC DNAJC8 HMGB2 TRAF3 APEX1 TRIM44 KLF2 PUS7L RRP15 RPS14 MZT2A DCTN5 UBXN1 MAGOH SEPTIN1 BCCIP ACOT13 MIDN NOP14 PABPC4 TOMM22 COPE CD44 CYFIP2 RAB3GAP2 LYN LARS1 RANBP2 RPS15 MTHFD2 CYBC1 ALOX5AP PSMC4 CLTC NME1 ZNF281 EIF2AK2 GANAB ARPC3 SMNDC1 FABP5 RPS2 ATP5F1A RPL9 CEBPB ANP32E EHMT1 DDX10 RGS13 CNOT4 TNPO3 MYC RPL3 CYB5B FAU COPA JUNB H3-3B SKIL ITSN2 USP9X INIP MRPS33 KPNA6 CBX3 PSMB10 NUSAP1 SENP6 CUL3 TMEM87A IGBP1 CENPF SNRPB2 AKAP13 CDK2AP2 HLA-B MFN1 UCHL5 APOL2 PNN NUP42 TGOLN2 KMT2E AKNA TSPO BRK1 PCID2 CIB1 ECE1 AMD1 RPL8 CELF1 PRDM1 DHX9 PDCD6IP NRDC PGP SIKE1 NDUFS3 RABL6 OSTF1 C1QB SYMPK TIMM8B TOPBP1 SAR1B CIRBP MORF4L1 MT2A ZFAND5 SMARCB1 ARID4A RPS26 RPL24 RPL28 NUCB2 GM2A MRPL21 GCSAM PABPC1 OTUD5 SPPL2A SPIB USP8 CREBRF TRAPPC3 PSMD8 CAB39 GRN NAPG KDM5A TACC3 CLIC1 FAM204A USP4 KCMF1 HLA-A YPEL3 SUZ12 PDHB SELENOM PSMB1 NDUFS8 BCL3 ZNF148 SSBP1 RB1 USP47 ATP5MG YME1L1 IPO5 NSD3 YWHAG LAPTM5 BBLN SART3 ATP5F1D OST4 GTF2I LAMTOR4 ITGAE MX1 SAMD9 HMGXB4 ERP29 DNAJC2 ZC3H15 FXYD5 UBE2L6 USF2 PSMD12 TMPO SS18 USP16 SPTAN1 ASPM SRSF9 HLA-DMB LIMA1 FDPS E2F4 ETS1 EWSR1 FCMR TM9SF2 S100A11 SLA GYPC PARP15 RPS19 PKM EIF6 PDLIM1 LSM4 PIP4K2A CNOT2 NSMCE1 NHERF1 MAP4 TBL1XR1 BIRC5 ABCE1 FAM3C HINT1 SMAP2 PHIP FAM120A CHMP7 GLUL FAM107B UBALD2 FGFR1OP2 SPP1 DDX52 TXN2 RAB8B CNOT6L RASSF2 SLC25A46 HLA-DRB1 CAPZA1 CNBP MT-ATP6 SF3B3 SUPT16H RABAC1 ZFR ATP6V1A CMC2 RPL34 CNPY2 CCAR1 TTC3 TM9SF3 NUDT22 ATP2A3 RAP1GDS1 PELP1 RAP1B EIF2B4 EIF2B1 CHCHD10 SLTM PLCG2 EIF3M ATP13A1 DECR2 CDC73 STARD7 APOC1 NDUFB5 SEC11C CHD3 ARID1A CANX SNX2 TPI1 RNF5 SNRNP70 PFDN6 COX5B FCER2 TNKS2 PSMB3 CIAO2A CHD9 CDK11A SHOC2 SHMT2 ATRX TRAF7 H2AC20 GNAI2 STK17A SRPK1 UBE2N M6PR CCDC47 LYSMD2 CCDC6 HERC2 HLA-DPA1 LAMTOR5 IKBKE RPL18A PSMA4 RPS10 CWC22 BMS1 DDX21 UBR5 SBNO1 UBE2I ISOC2 ATF5 WDR33 MGMT BAZ2A SCO1 IFNAR1 USP5 ACSL3 RPL35A SH3GLB1 RPS18 SUMF2 UBE4A ATG12 RGS10 DDOST SURF4 IKZF1 GCC2 UFM1 SSNA1 CAMLG RAB10 ARHGDIA ORAI2 MARCKS ARIH2 ANKRD13A SELENOF SESTD1 JCHAIN POLR3GL NPM3 ARHGAP17 PARP1 XPO1 CYBA C19orf53 RERE ABCF1 AK3 FAM133B THOC2 ATP6V0E1 HMGB1 SNRPG ZCCHC7 FKBP8 FBXW5 RPL41 NFAT5 DBI STAT2 RPS27A VPS13C MRPL54 NARS1 BCL7A USP14 VHL XRN2 SMIM26 CORO1A KPNA4 RABEP1 GOSR1 NCKAP1L MARK3 GOLT1B MX2 ATP5MC2 NAXE RC3H1 IARS1 TUT4 SMIM19 SASH3 MT1X SMIM10L1 RPL31 COX6A1 GMFG RNASE6 RPN2 HYOU1 NIPBL CCT5 PTPN12 RPS20 PSMA3 H2AX EPC1 SRSF5 KRT10 ANKRD10 TRAF3IP3 NIN UBE2Z DHX36 GMDS CRELD2 CLPTM1L USP48 HNRNPM PCNT MESD SMC2 MRPL11 HAX1 TRA2A GFUS SDF2L1 MT-CO2 TCEA1 PAK2 ZC3H8 ILF2 SAMM50 TSTD1 PLPP5 TAGLN2 EBF1 VPS41 RPS6 PABPN1 SURF1 UHMK1 TACC1 LAMTOR2 ZFAT UQCRB UQCRFS1 MRPL40 PFN1 MRPS12 SUMO1 POLR2G WDR6 RNF168 ACBD6 NCOA3 RUNX3 MAPKAPK2 STAU1 DOCK8 RECQL TMED5 MAT2A KTN1 HCFC1 RBM5 CCNDBP1 ELK3 PPP2R5C MCL1 BAG5 DIS3 RPS4Y1 GPCPD1 CUL5 FTH1 PPP2R5E CELF2 UCP2 BEX3 AP1S2 MOB1A RPL37A UBP1 RSBN1 MIA3 ARL6IP4 PSMB4 IARS2 MON2 PCED1B ARGLU1 SAFB AIF1 THUMPD3 OXA1L ACTG1 TBC1D22A SNRPD2 NDUFAB1 PYROXD1 UFC1 PPIF NPM1 PYURF PSMC5 DERL3 ARF4 ZBTB38 MRPL36 UBE2H DCTN3 AFG3L2 NCOR1 IMP3 TRIM56 IQGAP1 CD40 UBE2E2 DNPH1 DCAF12 NFKBIE BCL11A EIF5 LDHB LPXN LAPTM4A PI4KB SURF6 ATP5PO MYL6 CLINT1 SNRPN OSTC FBL ARPC5 PTPN1 LLPH ENO1 MAPK1 NONO CIP2A GTF3A EIF4G1 RBBP7 TSR1 RBPJ NDUFV2 SMC3 TMED8 CD22 GTF2E2 SERBP1 SKIC3 NUP210 NEMF RAB29 SREK1 ACTR2 ELOVL5 FCRL2 TM7SF3 MRPL23 RPL10A RPL23 SNU13 IRAG2 NSA2 SHFL COX8A RPL27 TPX2 EEF1A1 UVRAG MYG1 RASSF6 RPL32 EIF4B LSP1 TAF1D IFI27L2 RPL37 RFC1 SLIRP PRR13 ACIN1 CD48 VMP1 RPS15A EIF1AX RSF1 DIAPH1 SNX6 BRI3BP PGAM1 ATP5MC3 WDR77 PPIA HLTF PIM1 SETD2 RTRAF SLC25A5 ZBTB20 MRPS21 ARPC2 SERPINB1 ZWINT HDAC7 NDUFB7 COQ4 EXOC3 RANBP1 SPCS3 CHD4 EMC4 BIN1 ORC6 SLC25A36 RPS21 H4C3 UQCRC2 CXCL9 HNRNPA0 EIF1 SPCS2 FCRL3 RPL6 TNIP2 AKT2 CCNI LUC7L3 RPS5 ITGB2 LAP3 FNBP4 ICAM2 TANK NUCLEOLIN HERPUD1 SETX TMEM154 GRB2 TSPYL2 CTSZ PRP4K EEF1B2 NDUFAF3 GOLGA2 ACTR3 C6orf89 CSNK1A1 PSMD6 ATG4B CREB3L2 SCAND1 GSTP1 ATP5F1B BACH2 MT-ND3 SCAF11 SH2B2 SOD1 WARS1 COPZ1 NOC3L SAMD9L EML4 SSR3 DEK EZR C1QC NFATC3 LGALS3 TMEM214 UBC OTULIN HLA-DPB1 YWHAZ NIBAN3 UBQLN1 SPCS1 SRSF11 CHMP4A RPL35 IGLL5 CTNNBL1 RPLP2 TRAPPC6A UBE2L3 GAPDH TMED2 SAP18 RPL38 GCN1 SKAP2 RPSA CORO1B STIM2 RPL26 NDUFB8 DYNLL2 PPT1 TPR DSTN TMSB4X DHX30 GOLIM4 ADAMTS6 PRRC2C SUPT4H1 RNH1 RPS12 CPNE5 ACADVL SRSF2 DYNC1H1 CEP350 PSAP RAN ILF3 PHF20L1 IWS1 RPL5 SCYL1 PFDN5 RALGPS2 SAR1A CHMP2A TARS3 MBNL1 TLE1 TMEM59 SP100 PDCD4 CNR2 GPATCH8 TCF25 WDR83OS TSPAN13 YY1 CCDC141 IFT57 DTX1 PAPOLA RPS3 H1-4 RPS23 DMAC1 EID1 TXNIP CXXC5 AKAP8 RNGTT EDEM1 BTAF1 TOMM7 GUSB HSP90B1 ARHGDIB UQCRH RPS8 RAB21 BLNK HLA-DQA1 SMIM20 SLC2A5 XIAP MFAP1 TMED9 MYL6B LRPPRC RPS16 EIF2S2 CHD6 SRGN SRSF6 NDUFV1 LAMP1 TPRKB HNRNPA3 SERF2 YIPF4 RBM26 TLK1 BAZ1A BTF3 DNAJC21 CAMK2D SLC25A3 ATM UBTF ATP5F1C PLEK SYNRG SARAF RPL39 CCND2 LMO4 ISG20 ARID4B RASGRP3 PTPRC CTR9 NDUFA9 PPP6R1 PTRHD1 PRPF4 RPL18 ING5 BRD4 SAT1 DRAM2 SUSD3 UBE2K CD79B TXLNA MRPS18B CFAP97 EMG1 SMIM14 GOLGA3 DDX17 RPL17 ZKSCAN1 EIF3I TSC22D3 RNF181 CBX5 WTAP TPP1 PRMT1 H1-3 SERTAD2 PHB2 HSP90AA1 EP400 TCERG1 RNF213 CBFA2T3 RPL7 TRIP12 VMA22 CWC25 PTPN6 MPC2 RBBP4 SEL1L3 TNFAIP8 SF1 PRDM2 MDH1 TAP1 RPL36A ZNF106 MYCBP2 KNOP1 SNRPE GPBP1 REXO2 RPS24 NSRP1 PDGFD RPS11 EIF3E SNRNP25 TRIP11 EIF3B SMU1 DDX24 PLP2 CCDC186 ADA EIF5B RETREG2 RRBP1 SNX10 COX7A2 BUD31 POGZ EPB41 SNX5 TXNDC17 RPS19BP1 ANAPC16 LMO7 NBDY TMEM147 SELL DDX54 MRPS15 ZFC3H1 DYNLT1 ATOX1 NACA TNRC6B PRPF6 SS18L2 API5 MRPS5 NUCKS1 FKBP11 CLEC2D ZNF326 RPLP0 OCIAD2 BIK MRPL3 DNAJA2 PUM1 CLSTN1 AHCYL1 CYTH1 NFATC2IP LY96 ABCA1 NDUFS1 BCAS4 EPS15 HMGN1 GPSM3 RCC2 RSRC1 GCHFR FBP1 DDX46 STMN1 LYL1 ISCU MAP2K7 KLHL24 PDE4B TMEM167A ACTG2 PHF6 NDUFB11 CNTRL CAT SMC5 CLIP1 PRPF3 MNAT1 GNAI3 UPF2 RPL21 UBR4 IST1 RMP64 EPSTI1 SEMA4A MT-ND5 GGA2 ADRM1 POU2AF1 HLA-E USP22 TMC6 IGF2BP3 SERP1 CD38 EDF1 MTHFD1 MPHOSPH8 BIRC3 RAB14 ZNHIT1 RPL13 C12orf57 RHOQ DYNC1I2 RPAP3 PDS5B ACO2 WDR43 MRPS31 PSMD14 UBE2D2 RPL19 FERMT3 UGCG PBRM1 PTMA SELENOS NT5C ICE1 CYCS BTG1 CCT2 VAMP5 CSE1L HNRNPR BLOC1S1 ARID5B ZC3H14 PDIA2 RPS27 AKR1A1 FKBP5 PAXBP1 RNASET2 TNPO1 PRDX2 PPP1R12A DCTPP1 PTP4A1 CYC1 RPL14 RSRC2 SYNE2 JMJD1C RPL11 SPTBN1 TMEM131L RPS25 HSPE1 BPTF UBE2J1 PSMB7 POM121C STAT3 DDX6 TMEM156 MTREX HNRNPU TGS1 ADAR SEC62 PSMB9 TFDP1 ARL8B NPLOC4 MICU1 PRKDC CLK1 UXT DDX27 CCL5 CLTA RPL7A CEP164 KLHL6 TRADD LSM3 COX17 MZT2B TMX1 RPL30 ZNF24 SPRYD4 HLA-DOB KAT6A RPS9 COPS7A GON4L HLA-DMA BTG3 SLC38A1 MPG MBD2 RHOH METAP1 RNF115 ALG2 EIF3K H2AZ1 FTSJ3 COX20 MDH2 TOP2A WAPL PLAC8 ATP6V1E1 PPDPF CCNA2 HP1BP3 ERBIN PRMT2 TXN EEA1 KIF21A ECHS1 DYNC1LI1 B2M CASC3 G3BP2 C6orf62 PAWR ATXN7L3B RBM39 CNOT10 SEC61A1 TOP1 PRPF38A APOE SMARCA2 LARP1 TECR HHEX DDX18 ADSS2 RESF1 METAP2 ANXA5 ATG101 DDX23 EIF3J DENND2D IQSEC1 MRPL51 MSI2 HNRNPAB PCF11 EFHD2 ZNF770 EIF3G CD74 AP3B1 DIP2A RPL23A NUP50 IP6K2 EIF1AY MT-ND4L CD2AP CDCA8 EMC10 KIF5B TIMM44 HLA-DQB1 PIAS1 STK17B CHD7 SMDT1 SFPQ CHD8 DBF4 RSBN1L CD47 VDAC2 MED10 OSBPL8 TMEM14C ATP5MC1 DNAJA1 IFITM1 BSG FARSB LTA4H MYBL2 ERH TFEB RGS19 EIF4A2 TOMM70 LNPEP SMARCA5 SRSF8 IL21R POLR2A GGA1 TCL1A HMGA1 KRTCAP2 RRP1B RAC2 S100A8 RPS17 TMA7 MANF CRTAP MGST3 SNX17 PTBP1 BAZ2B ME2 SKP1 LASP1 RSL1D1 MARCKSL1 PTPN7 AFF3 HNRNPA1 MT-ATP8 CUL4A MAPK1IP1L FCRL1 TTN NPEPPS PCBP1 CASP3 NCOA4 SUDS3 PTPN11 NDUFA11 SNRPB ARHGAP18 JADE1 COMMD6 HECTD1 EMP3 RPS29 CPSF2 SNRNP200 SIT1 CTSS ZC3H13 WIPF1 TMEM9B NAA10 HCST DAD1 SFT2D1 S100A13 BCL2A1 MTCH1 CDC50A PAXX STAT6 PUF60 AFTPH GRINA FKBP2 TOPORS FAM50A RPL13A IRF2BP2 FYB1 ERGIC2 TRMT2A EIF4EBP2 HSD17B10 CDC5L MITD1 TPM3 RPLP1 LBR VAPA BANK1 UBE2G2 PPP1R10 PSMB6 ANKRD17 PSMB8 UBA52 DNM1L INPP5D NHP2 ADIPOR2 RBBP6 PURA ZC3H7A TNFRSF17 AKR7A2 BLK MTPN CD27 HNRNPH1 CPSF6 ZNF101 NDUFB4 ATP5MF RPL10 RPS13 DNAJB14 CD81 CIAO1 COXFA4 APOD TMEM256 AEN RPS3A CDC42SE1 COX6B1 LIMS1 CMC1 VPS4B USP34 PEBP1 EIF3F IDH2 SDCBP DAZAP1 PRDX5 TMEM131 LMNB1 AURKAIP1 MAP3K2 PARK7 ESF1 PMVK VIM ARPP19 HMOX1 DNAJC10 ARLN GOLGA4 SMC1A BAZ1B MDFIC PDS5A GRSF1 HLA-C MACROH2A1 LETMD1 TRAFD1 MCTS1 NCF1 DGUOK CDV3 BCAT1 MAF1 IKZF3 RBL2 YAF2 PPP1CA EFR3A EAPP PRPF38B PNOC MCM4 NAA50 LDHA ATP5PB PRRC2B COX5A AICDA PPP4R3B CD180 PDAP1 LSG1 PPIB KDM1A VPREB3 FBXW11 REL MIER1 EIF2A ATRAID MKI67 CD79A HDIP1 MIF SYK WNK1 BLOC1S4 EVI2B NOC2L CCNL2 PRDX4 REXO4 DFFA ZC3HAV1 EEF2 GLG1 ABI1 TRAF5 MARCHF6 MAP3K7CL ALDH5A1 EIF4E MZB1 SEL1L IRF3 BANF1 CHD2 ERICH1 MT-CO3 RPL12 ROCK1 PPP4C ECH1 SF3B5 CENPU PRDX6 RPL27A FDFT1 RAD21 DNAJB6 EMB P4HB RAC1 ITPR2 GDI2 LMAN2 ESD ACTB TLN1 YBX1 MAGEF1 RGS1 CREBBP DENND6B TAF11 SMCHD1 LSM2 GHITM ARCN1 IRF4 CARS2 CYB561A3 ARHGAP30 EIF3L SDHB CCT7 C5orf24 RBM23 OAZ1 SIVA1 RBM28 LCP1 UBAP2 XRCC6 RPS7 WAC JSRP1 RPL4 MAN1A2 MCM3 ZBTB7A SSR2 NR1H2 UBE3A SEC31A HADHA NOAZFP LYZ ERGIC1 MAGT1 SUPT5H EIF3D TRMT112 FBXW7 FUBP1 U2SURP SPAG4 ZNF292 CARD11 PFKL YTHDC1 SPAG9 ATP6AP1 SNX3 KHDRBS1 STK4 SRI HIKESHI ACAP2 RASGRP2 SELENOH CHCHD2 TRANK1 PBK HLA-DQA2 RPS28 MARCHF7 KIF20B NKTR IGL MCOLN2 TMA16 GUCA1A MARCHF1 ACBD3
Column: 13073_2022_1110_MOESM7_ESM.xlsx-mBc4-gene
Caption: visualized the most differentially expressed genes between the Bc clusters (Fig. 2G; Additional file **7**)  Additional file 7: Table S5. Top markers of the B cell clusters

Paper: PMC9509601 (part 5 of 7)
